Paper: PMC7985167
Gene lists read by software from the paper's tables and supplementary files (Rummagene). Names were converted to human gene symbols, whatever the organism studied; row order is not kept.

Column: fcvm-08-650667.nxml--Nearest_gene
Caption: in loci previously identified in our GWAS meta-analysis. The 13 variants are presented in **Table 1**  Variants associated with AF in the GWAS meta-analysis by Roselli et al. that were located near genes also associated with AF in the FinnGen studyCASZ1KCND3TTNCAND2EPHA3ATXN1CDKN1ASLC35F1CAV1SYNPO2LSSPNTBX5ZFHX3
Genes (13): ATXN1 CAND2 CASZ1 CAV1 CDKN1A EPHA3 KCND3 SLC35F1 SSPN SYNPO2L TBX5 TTN ZFHX3

Column: Table_1.DOCX-0-Gene
Caption: calcium signaling and cardiomyopathies. The proteins interacting with the SYNPO2L product are summarized in **Supplementary Table 1**  Click here for additional data file
Genes (9): ANKRD1 AOPEP CASQ2 CMYA5 LDB3 MYOM2 SMPX TRDN TTN
